Gene lists read by software from the paper's tables and supplementary files (Rummagene). Names were converted to human gene symbols, whatever the organism studied; row order is not kept.

Genes (7): USP9X, USP14, USP28, USP30, USP4, USP46, USP7
Column: CMDC-20-e202500210.nxml-Table_3-Target

Paper: PMC12368476
